Gene lists read by software from the paper's tables and supplementary files (Rummagene). Names were converted to human gene symbols, whatever the organism studied; row order is not kept.

Genes (8): ADCY2 ADCY3 C3 PSMA2 ADCY4 C2 ADCY1 C4A
Column: main.nxml-Table_1-Experiment

Paper: PMC11365383
